Source: Rummagene, which extracts columns of genes from supplementary tables. Genes are given as human symbols even where the study used another organism, and not in the table's order.

Genes (5): SP1, SP2, PIPOX, SP4, SP3
Column: 41598_2022_Article_14733.nxml--Pattern_no
Caption: comes in contact first, which may be LMPP (in the case of SP3 and SP**4**)  Comparison between the GWO–PSO, gwo, pso and p&o based mppt methods under different shading patternsSP1GWOPSOP&OSP2SP3SP4

Paper: PMC9226354
